Gene lists read by software from the paper's tables and supplementary files (Rummagene). Names were converted to human gene symbols, whatever the organism studied; row order is not kept.

Genes (2309): YWHAQ ZFP82 COX7C INHBA SRA1 SAAL1 STRADA PSMB8 RAD23B HMGB3 ANKRD39 EZR COIL SLC25A23 ERCC4 ZNF574 TRIM28 PTPN9 LSM7 NIFK PFDN2 SELENOW NMRAL1 PDIA3 ZNF385D TDP2 L1TD1 TPT1 STMP1 WWC1 ZC3H15 VPS26C CDPF1 LUZP1 RPL27 HLA-C HLA-A TP53 NME3 SUMO2 DTD1 PDCD11 NARS1 LYAR FBXL7 HNRNPAB CCNDBP1 SFPQ RABGAP1L DHX30 ACP1 ATP5F1C ECI2 UBE2C ZNF680 LRIG1 OSTC UPF3A RPL19 UMPS TDRP HMOX1 TNNC1 MPHOSPH10 ATXN7L3 HSD17B10 PSMB6 RGS17 DDA1 UBE2N CINP PTPN2 CFAP95 SOCS4 EIF1B MATR3 DISP1 CSDE1 UQCC6 UTP15 NEIL3 SH2B1 MORF4L2 GSG1 PPAT APP GPX8 CXCL12 SLC35E4 MPC1 CLPP GMPPA REXO1 LPCAT3 DBNDD1 RPS19BP1 PGAP2 TRMT10C CCDC43 CKB ROMO1 CIART CCT7 HNRNPK FRA10AC1 MDH2 PPT1 UCK2 PNP COA5 WDR55 ZNF701 TBPL1 MRPS7 CARHSP1 RPS27L MIF ARHGAP8 PSMC5 UBL5 ATP5PD COA3 RPL37 COPS7B ASAH1 SQSTM1 PUM1 SF3B2 H1-1 ANXA1 EIF4G1 DARS1 NT5DC2 GET1 LSM12 SPATA33 NCSTN NOP16 DSTN TMX1 SNRPF TULP3 COA6 NPC2 CCDC12 RUVBL2 PIMREG LARP1B RPS29 CWC15 EIF2B2 IDI1 ZNF277 RBPJ LSM2 TM9SF4 PTMA ZNF547 IMP4 MAEA OAZ2 CKAP2 MRS2 CHST4 PHLDA3 UQCRH PRDX4 UBAP2L RBM10 EIF1 ALG5 RPL22 EIF3I F11R SWSAP1 PRMT1 RPA2 ABITRAM PSMB2 CLPB DBF4 YARS1 RPL18A CRELD1 RANGRF RPL10 RPS20 SLC16A1 H3-3A DLD CCN1 EIF3G NEB EIF2S3 LIN52 DIABLO SRPK1 LRRC58 COQ5 STX8 RPS14 MICOS13 CD59 PRRC2A PSMB1 NDUFA7 IMPA1 RPRD2 SDAD1 RPL32 ARPP19 PSMC3 HNRNPL RPL35 METTL2A GGNBP2 DRAP1 CDK1 FGFR1OP2 PPP1R17 AURKAIP1 WDR45B ATP5MC2 TMSB15B KNSTRN SYNCRIP YDJC GRN SLC30A6 RABAC1 GHITM FABP7 POLR3F HENMT1 HNRNPM ZC4H2 CDC20 SEMA6B UBXN4 GCN1 EXOSC8 CCL28 CHD4 DZIP3 SF3A2 PPM1N CASP8AP2 MRPL36 DCLK1 C2CD3 CCDC28B SMAD5 SF3B4 GORAB SMYD3 KGD4 POLDIP3 RPS3 RPL23 COX16 RHOA RABL6 MRPL20 CARS1 PRXL2A MAD2L1 SMIM20 CD320 SHOC2 TIMM17B PARP11 NOP58 AURKB RPL21 TOMM5 SLC39A1 MED31 MCL1 BDP1 GUK1 POLR3K ABT1 NIP7 TXNDC9 ANO10 DHX40 CYB5R2 CNIH4 AEN FUS SRP72 ZDHHC18 TIMM50 COQ6 KMT2E LIMD2 PRKCSH CHTOP ZNF593 VAMP3 RPL14 NMRK2 UQCC2 TCP1 CIAO2B TBC1D16 USP44 YIF1A ZNF717 PTK7 TCEAL4 HIGD1A NPM1 RPS26 MZT2B METTL15 PDHX CHEK2 TERF1 SELENOK UNC45A SLC38A2 TDRKH CHORDC1 ILF3 STARD7 PSMD11 ARHGAP19 ATXN3 ARF1 SKIC8 GDAP2 CLDN6 MRPS9 MKNK1 EMP3 ZNF616 RABGAP1 YAE1 CDC37 TIMM10B ZNF513 LCK ARG2 NAT14 AFP UQCRQ NABP1 CGGBP1 DCAF7 ACAP1 PTGR1 SUPT4H1 MRPL39 RNF34 REEP5 TBCC PRR11 VDAC3 HYLS1 TPI1 EXO1 LDHB ZNF429 ELP4 DDX24 DMAC2 ASPHD1 TUBA1C DYNLRB1 BANF1 LMAN2 DPM3 MEAF6 FKBP2 SPTLC1 CCT2 MRPS5 RECQL RRBP1 ASTN2 EIF4B NSD1 PPIH PXMP4 B9D2 CCK CSTF2T LSG1 FRAT2 TAGLN2 ASH2L WBP2 KIF2C GPATCH3 RPS16 JMJD6 ERG28 CDYL METTL3 PDCL AUNIP TPGS2 SMAGP SNRNP48 PRKD2 TMA7 SET CTDNEP1 RPS6 ALG1 YBX3 AAR2 ATIC RPP25L EID1 POLR2L TRAF7 CARD8 CSTF3 NARF TWF2 CENPS-CORT ANKFY1 RTF2 MTERF1 ATP5F1A TFPI2 OTUB1 SLC4A1AP TSPAN12 AMT MARCKS RPL13 DDX47 ITPA LAPTM4A RNF167 DPH3 PPIL4 NAA10 DPPA2 NDUFC1 NDUFS4 SLC11A2 FXN FIGN RPL39 NUP43 PGD ZNF267 MTRES1 NUP54 DHX36 CSNK2B BCCIP RASL11B PPIB LRPAP1 ATP6V0E1 MAD2L2 ZNF880 ARPC3 H3-3B FAM32A AP2A1 DAXX POMP ZNF765 AGTRAP CHCHD2 NOSIP NAA15 LDOC1 KRABD4 MT1F EIF3L RUFY1 SRRM1 APH1B DNM1L RNPS1 DEPDC1B SERPING1 EIF3E PTGES3 APOM YWHAG MINDY4 TTI1 HSP90AA1 MPRIP SF3B5 RPL23A TUBA1B H1-3 CNFN MBD4 SRM ATP5IF1 CENPM PPP6C DMPK TMEM69 CHRAC1 TCEAL3 TRIM56 UPP1 AKAP9 HYCC2 MRPL1 LIN7C PSMD1 OIP5 GTPBP1 CDH26 ELP2 SREK1 LGALSL STOML2 CNTNAP2 PDCD5 ARL6IP6 SLC25A13 DEMA1 XRCC1 ING4 RPL36 SLC6A15 ZDHHC4 SRP9 CAPG FAU HTATSF1 CHCHD3 SNRPD2 TUBB6 PDLIM7 MPC2 TMLHE PHF5A GLO1 FIG4 NDUFB6 NUDT15 PTRH2 CBX5 RNF20 RPS21 CUTA WDR36 FUCA2 FAM241B CD9 SEZ6L2 ATP6V1F WDPCP EDF1 CCDC181 CYP51A1 NCAPH POMK RBM28 COX14 TELO2 LRRN1 MED28 MRPL19 PDPN RPS25 SSR1 CCT6A GPATCH2 C9orf85 NDUFB4 MRPS16 GULP1 FBXO22 SLC29A1 RPA1 TAF11 RBM7 IL27RA SCG3 NUP35 LAMTOR2 PGK1 PFDN5 UBE2R2 HAX1 CHEK1 RRM2B RPGRIP1L METTL26 ARPC1B MED9 SRSF7 C14orf119 RSRC1 IDH3B PSMA5 ACTL6A SNRPA SEC62 RUSC1 CLP1 NDUFB11 ASNS MRPS25 CFAP298 LCAT GYG2 RPL18 EIF2AK4 EMC10 RPS2 HMMR MYH10 MRPS30 PPIL3 DNAJB12 TIMELESS DROSHA MRPL32 UQCRB DFFA COA4 SLC27A4 HMOX2 PCBD1 ARL6IP1 GOLT1A H2AZ1 PLOD1 TUBB CDS2 CCT8 MRPL38 MRPL24 ARMCX6 OSBPL9 ENSA CTNNAL1 ADRM1 DOK5 NOP53 ARF4 CEP104 GLRX5 TCEANC2 TBCA PARP2 UTP4 GZF1 PDIA6 ACIN1 RNF114 RSF1 IFI27L2 NSUN6 DECR1 UBE4A TMTC3 APOC1 NDUFAF3 C10orf88 PSMD9 ANAPC7 ZFTA DHCR7 PEMT CDH3 COPS6 KIF4A H2BC11 ERGIC3 KRT18 ACLY GNB1 SSB MRPL15 SF3B6 MRPS14 PDCD7 SKP1 RND2 SLC1A5 LIN28A SDC2 SLC5A6 DDX27 NUDT9 WDR53 HDDC2 HMGB2 TM4SF1 LASP1 MITD1 NDUFS6 EMG1 RAMAC EMC6 EEF1A1 SLC38A6 TSN CHAF1A RAB30 CXADR SNAPC1 CARD14 SPINT2 NKTR KLHDC4 YBX1 RPP30 ATP5MJ RHEBL1 SCLT1 MKKS GALNT7 RPL27A ALG13 TNPO1 CNPY2 ZNF75A PLAAT3 CIAO2A PNRC2 TIMM8B PRMT5 MANBA E4F1 GBE1 MTX1 NOVA1 DDX18 ATRX PIGM ELOF1 DRG2 TEX10 IDH3A ATP5MC1 SNU13 ITGAE RPL8 MYL12B CASKIN2 RALBP1 ABCC5 ZNF518A KMT2A RPL6 PFN2 MYO18A SPRTN TSEN15 PSMD7 AGA RPL26 WASF2 TKT SYNE4 TNNT1 SFT2D1 TMEM107 BUD23 TBK1 MRPL53 RBM3 S100A11 CRCP RFC1 LMAN1 SPHK2 NFE2L1 MMS19 APRT YARS2 EEF1E1 WWC2 CHN1 IDH1 AHCY MLF2 DDB2 HINT1 NR2C2AP DCP1B TMEM208 ANP32B CYB5R1 THAP7 HELB PDXDC1 P4HB ACOT13 RPL9 EIF5B DDX49 CDK5RAP1 DNAJB9 NDE1 GOSR2 SEPTIN7 HIRIP3 KCTD10 PPP1R7 RAD51C C8orf76 EIPR1 SNRPN MIX23 DENR POLR2C PQBP1 DNAJC18 MT1G CROCC MRPL27 TMEM60 CDCA7L ZNF208 KLHDC3 SUB1 CNOT2 MRPL57 RBMX2 CTNNBL1 RBM8A ALKBH4 COPS3 SUMO1 FNBP4 TXNDC12 RNF181 TAGLN SLC35E3 ILKAP MINDY3 SEC11C MEPCE DNAJC8 VCF2 TYK2 RNF220 ATPAF2 DDAH2 SLC7A1 NANS NNAT EIF4E2 SPCS1 FAHD2A RBM4 KIAA0040 RGS3 LOC389831 TROAP RPL12 ATPSCKMT SFR1 SSR3 UBC UQCR11 HMSD IREB2 ZDHHC9 PLEKHA5 ZCRB1 MED4 IFRD2 CEBPZ C19orf53 CORO1A OS9 EIF4EBP3 PCBP2 KIF15 PEBP1 SNX17 NOC2L PKNOX1 SEC23B SYNPO2L DRC8 TOR1AIP2 FAM216A CCNB2 DDX5 ACBD6 BPTF CLEC2D XPNPEP3 TRMU CFL2 DUSP12 OLFM2 PLA2G3 PUS7 TAX1BP3 UNK ASTE1 AK2 PELO CETN3 CNNM2 PSMC1 SPIN2B AP3B1 CDK5RAP3 NSFL1C HNRNPDL C12orf75 KDM4A MRPL44 DYRK1A IGHMBP2 CDIP1 POLD2 TMEM258 PUM3 RPE SDHB ZBED5 RACK1 TMEM230 EIF2S2 ZFAND6 ACTR10 PEX14 RNF25 NDUFA9 DPPA4 CYCS ZNF232 CENPC FRG1 MAGED2 NUDT1 CDC7 RPL3 ATM UQCC3 DMAC1 ATAD3A ECH1 FANCD2 ARL16 MNAT1 GTF3C4 BCLAF1 CTSB NDUFV1 MRPL37 AK7 PPP1CC RPL39L ENO1 RIPPLY2 GNG3 TRIT1 PTPRK MRPL22 RSL24D1 GEMIN6 APOO BSCL2 IWS1 PDCL3 TRIM5 PSMG2 PPA2 DDX25 AAMP ZNF771 PGM2L1 ECHS1 PCYOX1 CCNB1 DPYSL2 MRPL51 RPL13A SLC25A5 SERBP1 CTSC TSFM PDRG1 SEC61B MELK SLC31A1 C6orf136 PRDX2 NCBP2 TLK1 PDLIM2 RPL36AL GPS1 CSE1L ING2 AAK1 ZNF430 TARS1 ARPC5L BRMS1 DAG1 NACA CTNND1 ZBED11 MYC LENG1 NAT10 NSRP1 TADA3 ASF1A LMBR1 AURKA SNW1 DGCR2 SELENOH SMPDL3B BAZ2B SSU72 TRA2B ENPP5 MRPS18C NUTF2 NKIRAS2 S100A13 IPO5 GIPC1 TMEM125 SNRPC MRPS17 MT1M EXOSC2 SON TRIP11 HBS1L BRCA1 SDHAF2 SNRPE OGFOD1 DDX1 EDEM2 MAPRE2 RPS7 INO80E SPAG16 STRN4 ZFYVE16 STAU1 ZNF154 RPN2 TRMT10B PSMD2 SMIM26 ATP6V0D1 CALD1 ZNF732 C5orf15 PLEKHM2 MRPS15 LYRM2 RAC1 ORC1 ETFB AP2A2 ACAT2 B2M FIBP GBF1 SNRPG C1D PIM2 TPM2 HSBP1 MTHFS FAM114A2 SLC38A1 ZC3H8 LRCH3 KRT19 PET100 UBE2L3 ATP6V1C1 SIGIRR PLD3 CENATAC ERBB3 PRKAR1A LAMTOR1 PRPF18 CIMAP3 WFDC2 CCNT2 EMC3 ZNF587B VCP YRDC TIMM21 COA1 ENY2 MICA NFKBIB MCM5 U2AF1 FKBP3 PECR CR1L CDKL3 SAT1 UNC5B RBM23 EPS8L1 RPL38 CENPW EXOSC3 NDUFAB1 GAPDH RAB25 SLC17A5 ATP5F1E TMED3 CDADC1 CNN2 TAF1D TIMM10 EIF2AK2 PRDX6 SCPEP1 NSG1 MPI PEDS1 RUVBL1 GTF3C6 FAM174C HUS1 ELP5 VEZT SPOUT1 TBC1D23 DCAF13 KRT8 CFAP97 ELOVL1 HIGD2A HSD17B12 SNRPA1 ELP3 TEX30 SYF2 TMBIM4 SPICE1 MRPL11 H1-2 RBM17 LIAS SCG5 SLC3A2 ATR ALDOA MRPL43 SHTN1 RLF AP4S1 TRMT10A TUFM DAD1 YWHAZ PGAM1 MYL6 PSMB3 SMIM8 CEP152 WDR11 ZNF350 CDCA3 HNRNPA1 PIERCE1 C1orf52 DCTN5 RPLP0 TALDO1 UXT ERLIN1 PYM1 RRM1 TTC4 SPAG9 ZFAND1 EIF4H DCLRE1B AAMDC SF3B1 TSLIG3A FLNA RPS15 AFMID RNF187 MGME1 AP1G2 PLOD3 PIPOX CDC6 AARSD1 ACADM MT1H EIF6 TTC9C H3C8 ZNF181 RAD1 MCM6 NME4 PAIP2 RTN3 CTSV HARS1 HCFC1R1 LTV1 TMEM141 RPL31 H2AJ OST4 CLU CLSTN1 SLC35B1 EWSR1 PDHA1 COPS9 ZNRD2 OCIAD2 TMEM177 TMED2 WDR70 STK25 ABHD4 PLEKHA2 RRP8 POLR2G NDUFA3 PSMD4 SLC25A3 DPM2 SUPT16H ATP5MG PIH1D1 NDUFB5 SERINC3 PHF6 MCTS1 TSR1 GTF3C2 RWDD1 MORN4 CUL2 RPS28 MCM2 HADHB ANXA4 PUS3 MRPS24 GFUS VPS25 SERGEF MEMO1 EXOSC9 CLDN12 NASP IVD ATP6V1D SMARCE1 COX6B1 LAMTOR5 SEC61A1 IFT122 DEF8 ZC3H7B RNLS PSMB5 KHDRBS1 SHQ1 IGF2BP3 CCDC174 NOL7 ANXA6 NDUFS3 RPA3 PSPC1 TMOD3 ZNF502 NDUFA6 SUPT3H DNAJA2 IFITM2 ANKRD37 KPNA2 KHDC4 LYSMD3 CSTPP1 VCF1 NOB1 BCL2L12 NMT1 TRIP4 ADH5 COPG1 NPRL2 SS18 PA2G4 PSMB7 SNRPB2 BRK1 METAP2 SIKE1 PRPF40A GSS CHCHD7 ITGB1 ACOT2 PCBP1 RNF7 TOMM7 COMMD6 AKT1S1 ENTR1 OAT SLC33A2 RAE1 PPP2CB GSTZ1 USO1 ISG15 COX7A2 MRPL2 RBM39 ZFP36L2 ANAPC15 APEX1 EEF1G PHF20 BLCAP SAP18 DRG1 GSTO1 TEX14 KIN RAD17 POLR2I RPL11 MARCKSL1 CLEC11A ZNF827 PPP1CA CEP85 VMP1 DYNLL1 ZNF829 DDX41 PISD KATNIP RSU1 DPPA5 ORMDL2 SSR4 CPVL SF3B3 ATF4 GOLGB1 DDX23 TMCO1 RPN1 VARS1 NDUFS8 DOLK MAPK6 MTAP MAGT1 MED30 RNF5 JPT1 BRD2 DYNC1LI1 C19orf33 TUBA1A MAPK1IP1L PBDC1 ACTRT3 PSMG4 GTF2F2 ACTR2 PPCDC MPHOSPH8 MRPS21 ZNF738 CEP20 GTF2H1 TXNDC17 NUDT5 XRCC5 RPF1 ATP5PF CSRP2 PSEN1 CENPK PSENEN SPIN4 ZSCAN10 CYP2R1 PFN1 SELENOF NAGK RTL8C LSM6 MPDU1 PFDN4 ARF3 SREBF1 IGFBP2 MLX MRM1 SOX4 TOP2A SRSF1 POU5F1 ACAT1 ZNF165 RPL41 ZNF620 AMZ2 AMACR ZNF551 IDH3G GNPAT DLGAP4 MRFAP1 COPE CFAP68 TMEM214 HNRNPH1 VPS72 CD52 RBM4B HMBS NUDCD2 MRPL54 HSPA9 TGIF1 COXFA4 IMP3 USP16 RPS5 RIOK1 LCMT1 HNRNPH3 CD63 ZNF189 LUC7L3 DNAJC19 XRCC6 CNPY3 TXN2 SKA2 TMEM109 ERH BCL2L1 TIMM17A RPS9 OTUD6B RNF113A RABEPK OSBPL8 ASB3 CHRNB1 DHRS7B PSMB4 ZC3H13 CNN3 NDUFA2 INTS11 CEP128 COL18A1 APLP2 OSGEP RPL4 ELOVL6 ZWINT NDUFB9 AP2S1 ERICH1 UBE2O STEEP1 PCDHB2 POP7 PHGDH ACTG2 IFT57 MAGOHB EIF2S1 TMEM179B SAP30BP ADSL CCDC127 EIF4EBP1 UTP6 SPRYD4 RBBP7 CTSL ERP29 ZNF121 TMSB4X SIRT5 POP1 PAM16 METTL17 PSMA6 USP4 PPP1R10 MGST1 DRAM2 MALSU1 TRAPPC3 MTF2 NUP85 EIF3H VPS35L ARL4A IFITM1 CCDC138 GEMIN8 MCM7 UBXN11 IFTAP CKAP5 DPYSL3 ARFIP1 PDLIM1 NSA2 FAM229B MRPS11 PRRC2B SLC25A26 AGPAT5 PPHLN1 ATG3 KIAA0825 VPS29 MANBAL MTHFD1 SAXO2 ATP6V1G1 COX7A2L SRP14 WDR41 CWF19L2 TPM3 ERLEC1 DERL3 HNRNPC RRP15 CLTA SAYSD1 WARS1 NHP2 NONO UQCC5 ZNF85 UBLCP1 GLRX TM9SF1 LSM10 ZNF830 HINT2 PSMA3 GLOD4 CASP9 NOP10 SPATS2L HIBCH C11orf58 PSMA1 EEF1D KPNB1 ZNF133 AKR1A1 PSAT1 UPRT CLNS1A BPNT1 TM2D2 BEX1 HPRT1 RPL29 MRPL55 LARS1 SEMA6A BAIAP2L1 SLC25A19 TMBIM6 PSME3 FBXO7 CCDC97 CHD2 UBA52 AARS1 DCTN2 MYG1 EDNRB ATP6V1E1 TAF15 RRP7A PPP2R1A MIEN1 SS18L2 RPL30 GPS2 IPO11 NBN CZIB HIF1AN LTAP1 RTF1 FBL NSMCE1 YIF1B PRDX1 SEC31B ZNF730 TECR STIP1 THY1 TMED10 LIMA1 TIMMDC1 AARD THYN1 PSMD6 CENPI NUDT16 ELOB CRABP1 NSUN4 SRI GEMIN2 ITCH NCAPD3 DDX56 POFUT3 WDR54 ATP5PO PSMD14 CAP1 CBR4 SF3A3 SNRPB RPL35A TRA2A THOC6 ZNF770 BET1 UCKL1 RFC4 ELOVL5 LYPLA1 PDZD11 PER1 GRPEL1 RNASEH2A HSPB1 TGS1 SPATA6 RPS13 TMEM126A PIGT BCAP29 CFL1 ANAPC5 RPL26L1 STMN1 CCNA2 USP5 SHISA5 VRTN STARD3NL COMMD4 RPS23 UQCR10 MAGED1 TRDMT1 ZNF519 INTS14 CDC23 AGPAT4 CHMP4A POLR2H TNRC6A DDX3Y GLRX3 HDLBP UBR1 BAG5 ZNF99 NHEJ1 KLHL7 HILPDA GMNN LIN7A TOMM6 COA7 CNMD PPP6R3 ALKBH2 POP4 PARN AP2M1 LLPH NUDC NDUFA12 RBMX PUF60 SND1 ZNF207 CHCHD4 NDUFV2 MUTYH SAMM50 CRYGD NRN1L RFC5 MPV17 GPR108 RAB34 SERPINH1 GSTK1 TTF2 PSMF1 MED6 SEC61G RAB5C RPS12 CRABP2 NAA38 RPS27A NDUFB2 CSTB WDR83OS TPM1 GPX4 NDUFB10 ZMYM3 NOP9 APOBEC3C UBE2I CNTLN KRTCAP2 DHX8 RRM2 ABRACL GJC1 POLR2E ABHD12 APOOL METTL1 NDUFS2 THAP8 ACTR3 PSMD8 TIMP1 POLR2B NEK3 CDC123 NAAA TSKU DNMT1 MED11 DEPDC7 TUBB4B ZNF24 ZBTB35 MAPRE1 SFXN5 THOC1 QPCT GPATCH8 PCNA ARL8A RPS8 CHCHD5 ATP13A1 TRAPPC4 AKIP1 VPS28 RAB1B ZNF90 TMEM167A PDCD6 GTSE1 COX20 MTLN CENPV ATOX1 TRPM4 PRODH PIGU DKC1 RMDN1 AQR DDIT4 MRPS33 RTRAF CYBC1 BCL3 TRIML2 MFAP4 HSPD1 CLN5 KNOP1 HMGN2 ESD FDPS RBM45 ZNF626 FABP3 CNIH1 STX5 PLSCR1 NOP56 UBL7 NDUFB1 PHB2 PHACTR2 KCTD14 VRK1 MCUR1 DYNLT3 GPATCH4 ALG12 VMA22 HSP90AB1 THOC2 PPIP5K2 GTPBP4 NDUFS7 ZNF490 SPRY1 STAU2 CCDC51 CFDP1 ANXA5 DCTPP1 SPDL1 MSANTD3 CHP1 ZSCAN2 FABP5 TMEM18 CHD1L UTP25 CEP19 MRPL16 TMEM9 LSM5 NSDHL AIMP2 PRPF3 BTF3 BTBD7 STT3A CISD1 PSME2 BZW1 SOD1 PDHB DDOST CCNG1 ANXA2 CNOT12 USP33 NSUN5 SYT11 MGST3 TUBB2B BEX2 RPS24 SNX8 ORMDL1 ARMC8 PPA1 DCTD MRTO4 APEH KLHDC2 ESCO2 RBM34 NDUFV3 EIF3K COX7A1 RAD18 RPL15 COMMD9 NFYC ZNF587 PRRC2C TBC1D5 IQGAP1 FIRRM RFC2 TFAM MRPL18 ZNF585A DDX21 SMARCB1 CHMP2A CBX1 GON7 TMEM216 ACAA2 SREBF2 UGGT2 CLIC1 CSPP1 TMEM242 YWHAB MRPS12 SPCS3 UBXN1 H3C10 SSBP3 RDH11 STAG2 RPL5 MRPL9 ATP5PB SNRNP35 MRPS2 MID1 THRAP3 IMMP2L BEX3 SDF2 SOD2 PRPF38B GNG5 GTF2A2 OTX2 SP110 HSPA5 SETD9 RARRES2 NDUFS5 ID3 NCBP1 PYGL POLR3G SSBP1 PIF1 ARFIP2 SNRPD3 BBOF1 CD2BP2 S100A10 PTPN1 UBA6 FIS1 CEMIP2 STAG1 EBNA1BP2 ORC6 MRPS31 TCF7L2 PSMD13 SAR1A RPLP2 ACD CCNB1IP1 METTL2B SMG9 NREP TFB1M CALU AASS DPH6 SLC7A5 RPL28 ATRAID RPP21 PRPF31 GABARAP TMSB10 NTHL1 HHLA2 PCK2 C12orf57 CSTF1 TATDN3 ERCC1 RAN CTR9 ABCD4 XRN2 HMGA1 CBR1 BIRC5 PRAF2 ABCF1 SLC27A5 LYPLAL1 BUB3 CC2D2A DNAJC11 NUCLEOLIN YWHAE CCDC124 GNG2 COX4I1 MRPL4 CCDC28A NAE1 RBIS DUT CETN2 STRAP NUP42 WDR74 EPC1 BRIX1 EMC9 CAPNS1 MASTL HNRNPA2B1 GSTP1 PCDHB5 MMAB VIM IP6K2 POLG2 ATG12 ZCCHC7 TMEM106C SCP2 POLR1E PHPT1 CRADD OXA1L IFT22 ELP6 BBS7 TNRC6B CYB5B TSG101 NOL11 COX5B BCKDK MRPL46 NIF3L1 IFT43 DPM1 MT1E PAK1IP1 PSMC4 ACTA1 PPIG LSM3 CCT5 FUNDC2 NME2 PHKG2 NPHP1 RCBTB1 FDFT1 MED10 RBX1 MAT2A RPL24 HMGN5 DLGAP1 CEP135 BOD1 ZNF300 ACO2 ZMYM5 ILF2 SPAG7 BRMS1L GOT2 NFU1 ATP6AP2 BCAP31 BLVRB SSR2 BSG PLRG1 BEX4 ATP5F1B HSPA4 ATP6V1A PNPT1 CHMP1B HSPA8 OLFML3 MRPL52 USP19 MTIF2 TYW1 MB21D2 KDELR1 TLCD1 SVIP KCTD2 SMIM19 EEF1B2 THAP5 POLD4 NDUFAF4 MEA1 MYL5 DAZAP2 PKM SMIM14 RPL37A DELE1 DMKN THOC5 NUSAP1 THG1L MCM3 STK38 SNX11 PSMB10 COMMD2 CFAP20 UBE2T PSMA7 CHCHD1 OXLD1 PCGF1 COX6A1 ADAM10 ELOC RAMP2 HNRNPU DDX3X PNN CATSPERE CPPED1 TIMM13 PPP1R2 ARHGAP26 BIN3 C15orf40 FTL ZC3HAV1 NUP37 VCL COL9A3 MORF4L1 GK ANAPC11 EIF4A3 TMEM97 ZNHIT1 ATP5MK YIPF6 BFAR PRELP SLC25A33 AHSA1 CIRBP RPS11 EXOSC5 MLLT10 SNX24 TRIM27 ZCCHC17 UPF3B UBB SARNP RTCB TMED9 IMPDH2 ZCWPW1 TIMCC ACTR8 RLIG1 STK38L ARL3 HMGB1 GORASP2 PWP1 CEP15 POLR2F GSTA4 CNBP POLR3H FLYWCH2 RPL10A TMEM205 MAP1B NDUFA8 NPTN PAGR1 SAR1B SRSF11 RAB13 UCHL3 PABPN1 IFITM3 PCMT1 EIF4G2 CALM2 CTSH TRIM61 SLIRP UNG NQO2 SLU7 MT1X DGUOK TRMT112 PPIA GCSH CCT3 IMPACT SLC38A9 LIN37 BOLA3 NVL FXYD5 POLR1D RCL1 MRM3 RPS19 NAP1L1 HJURP COPS7A OSCP1 CCNC TMEM184C CS SMARCA4 RSRC2 SNRPD1 UFD1 STAT6 GNAS SLC25A1 WDR46 NANOG POLRMT SPP1 ZIC2 CLDN7 DDX46 AIMP1 PAICS SHMT2 TIPRL GON4L MRPL14 ZNF431 HM13 IARS1 PRDX3 PPP4R3B PEX39 METTL25 SCO2 MRPS10 NTMT1 CD24 MT2A WIPF3 FXR1 UCK1 BLM PARK7 MAP4K1 TRMT6 ISG20 ZNF852 CEP97 CDK4 MRPL33 DBI COX8A DPH2 FARSA EMC4 FTH1 DCTN3 PTTG1 ZFP64 RNF144B BBLN MRPL17 RPLP1 HS6ST1 DYNLT1 ZNF691 HNRNPR ANAPC13 PHB1 CREM RPP38 NTPCR HYPK CMSS1 LAMA4
Column: srep28995-s2.xls-DPRX-gene
Caption: Supplementary Dataset 1

Genes (455): MAP4K1 SWT1 ZMYM3 CD164 ENO1 PRPF6 GDI1 WBP2 PRIM2 JAM2 NTHL1 RPL27A CD81 TIPIN NHERF1 COX7A2 AIFM2 TNFRSF21 EMC4 BBLN ZNF561 OAZ2 SGTA MARCKSL1 BLM HSP90AB1 S100A10 CYP20A1 FBL TSLIG1 DLST KPNA6 SND1 CPSF1 GRPEL1 GNL3L MAGOHB ORC5 LSM4 MAP1S ECHS1 DPPA2 RPL13A HMG20A RPS3 CKS2 RWDD4 THOC2 SNRNP35 SHMT2 TSLIG3A JARID2 UBE2C CCT3 SERGEF TBP AURKB AASS KPNB1 LASP1 AP3B1 RHBDD3 SRSF11 ZNF160 CLU PPP2R3C XRCC6 EDEM2 STK4 FAM185A MDM4 ZNF492 ITCH MRPL51 NEFM MRPL22 DMAC1 MTMR9 ABCC5 RBM7 BUB3 HSBP1 CST1 ZC3H13 DNAJC4 SDC4 CPSF2 GFPT2 MAT2B ZNF765 EGLN2 SRFBP1 NDUFS4 ATP6V0D1 ZNF626 GUCA1A TRAPPC4 SEH1L ERLIN1 ZFYVE27 RPL7A EMG1 CTR9 NMD3 GNPDA1 NAPG TCEAL7 TCEANC2 TMA7 ZNF726 SHPRH RPL11 ING2 HUS1 ACAD9 TBL1XR1 CER1 ZCCHC10 ALDOA PCLAF TASP1 DHX40 FLNA ZNF43 ATG4B PEPD SEC13 CDC42 RPL36AL ACIN1 TPI1 DPP3 OST4 MPRIP MRPL24 RTKN2 TTC39B PBDC1 PAM16 RPL23A SUMO2 CCNB2 HMGA2 UBAC2 FOXN3 HCCS SNRPB2 PCNX1 RBM8A PSAP G6PC3 SUGT1 TRAK2 C17orf75 VTI1A ZFYVE16 POGLUT1 OTUB1 FEN1 ACTN1 CENPN PUS3 NTMT1 SRP54 KRTCAP2 ISG20 RPL23 PDGFRA MRPL27 SSRP1 DPAGT1 KICS2 SNAPC5 CCDC127 YWHAB ZNHIT3 VPS37C SEC61A1 PCDH1 MRPS24 RPS2 INTS6 RINL NSMCE2 TNFRSF1A GNG10 FOXA3 PODXL CRYBG2 TRIM61 LOC389831 SMO RPL29 ZNF99 PRPSAP1 RTN4 RPL18 GRB2 LSM6 ZNF148 THY1 RAB17 MSN RCC2 SIL1 GLYR1 MRPL18 NIP7 MRPL17 ANKRD49 RHEBL1 YBX1 RBM33 PGK1 ATP5F1A BABAM1 SYNCRIP CHST4 PSMC3 STAU2 RPS5 ODF2 UQCR10 EFTUD2 CYB5R5 PCBP2 MAP4K4 FUS SMIM29 RABL3 SHKBP1 ABHD18 BEX3 VPS35 ERGIC2 DDX54 SALL2 SNU13 ARMC8 SLC35B4 CRCP KIFC1 HYOU1 GMPPA NCAPD2 VAMP3 EIF3L SSR3 TXNDC9 WDCP FSCN3 H2AC14 ZNF543 CCDC122 PFDN4 YARS1 C3orf38 CTBP2 GNL3 TPRKB EIF3G ACBD7 MRPS31 ZNF443 EMC10 PDE6D ATF4 MLLT11 PSMD1 PRPF39 IGFBP6 TCEAL2 TAC3 SLC2A1 ESF1 ZNF93 LIAS CEP63 EHMT1 EMC6 RPS18 PRDX6 BHLHE41 CFAP263 MGST3 ENO2 H2AZ1 SLC25A14 BDP1 NUDT21 PMF1 SEC63 TRIML2 DHCR7 MLF2 TOP2A RPL21 RRM2B BOD1L1 PSMD2 PLK2 AEN UBL5 ARL6IP5 RIOK1 ABRAXAS2 SERPINH1 CHAC2 HNRNPUL1 GNG5 UQCRB MRPL11 ITGB1BP1 BEX4 HNRNPL TSC1 TNRC6A HSPA8 MTREX LETM1 SFXN4 CCT5 THOC5 POMP RIT1 MCM5 MAGT1 CYB5A CSKMT CRELD1 HJURP FCF1 AGPAT5 NUCKS1 RBM25 NAT14 ATXN7L1 BLVRA MIS18A NGLY1 HNRNPF SLC16A10 EEF1E1 CENPQ STAT3 CIAO1 MLX PHB1 HNRNPU BIRC5 SLC38A7 ZNF239 PKM ZYX POLR3G ZNF649 H2BC5 DDX3X UQCC5 ZFYVE1 SDF4 PAK4 DMAC2L AURKAIP1 DTYMK NDUFAF4 TRIM28 H1-2 MTIF3 MTF2 ZNF3 RPL5 RTN4IP1 GNL2 NACC1 MRPL28 GPX4 ZFP36L2 RPL10 CYCS FKBP4 TAF15 LACTB2 ZRANB2 COX7C EEF2 MYL9 BUB1 NUDT2 DDX5 RPS4X PEX11A CD40 NAA16 SMARCA1 MTFMT SLC39A3 LPXN METTL26 SRSF3 CCDC150 ZNF563 SERBP1 SKP2 SERPINE1 CDKN3 CDKN1A SKA2 VAT1 RPL27 HLA-DPB1 DDX41 SH3KBP1 SARAF SALL4 DAZAP1 COX5B ATIC B9D2 PUS7 ALDH3A2 FAM229B ENSA EIF4H PAFAH1B2 RAB7A PRPF38B COPS9 TAGLN2 RSRC1 HDGF TUBB TXN2 ZNF280D SFT2D1 PPP2CB LIN7C SORD DNAJC7 CREM SPRY4 IDH3A CNOT1 AGPAT4 KIAA0586 RACK1 ZNF544 ARMC9 GSTP1 LSR YWHAH GCDH SLC29A1 PI4K2B DAD1
Column: srep28995-s2.xls-NOBOX-gene
Caption: Supplementary Dataset 1

Genes (622): PHF14 ECHS1 TMEM147 SMIM7 COX7A2 FYTTD1 NOP10 SERF2 SIKE1 CCAR2 TP53I3 POLR2L CHERP POMP TCEAL8 NOP56 ZNF519 UBE2N TSLIG3B ASXL2 PARK7 CDK2AP1 UGGT2 RPS5 RLIG1 CHST10 ESF1 PSMA7 POLR2K EBP HADHA PNISR C1QBP EMC6 ORC1 NOAZFP MDN1 POGLUT1 COIL UQCRQ WDR74 CEBPZ TAF1C RABAC1 ACTG2 GPX4 VPS25 HCCS PELO CYREN METTL6 TMEM11 DDB1 PSMD11 LSG1 NALF1 LIPA SGSM3 ZNF281 NOC3L MRPL28 RMP64 SSBP1 NDUFA9 EEF1A1 WASF2 CANX ZNF397 RPN2 PRELID1 BRMS1 DNMT3B FUOM SNRPD1 EIF3G CCDC25 NOP2 BCAP31 USO1 ELOB TOP2A CHEK2 CARHSP1 RPP21 SUMO1 BCLAF1 CCND2 SORT1 CALR SRRM1 MYBBP1A LSM5 ITM2C RPS2 ADRM1 CA3 RCC1 IDI1 GRN MICA CCDC124 LAMTOR1 ACOT9 LBR NGDN TMSB10 LARP1 BABAM1 DDX21 SLC25A11 NDUFC1 QTRT1 COMMD5 FDPS CBS UBE2E1 EML2 TJAP1 BEX3 JAKMIP2 CST1 CMC1 IFNGR1 AIMP2 NSDHL SELENOP SRPRB GRWD1 MSN RBM8A LIMCH1 FAM120B COX6A1 TMEM138 EIF5B MAX NCDN TENT5B NDUFB3 POLR3K CCDC43 RPL5 TOP1 RPS19BP1 MRPS24 RIPPLY3 SMARCA1 VPS36 RNF20 KIF15 CAPNS1 VPS39 CD63 DHCR7 RSL1D1 MAN1B1 ACBD7 MANBAL ZNF256 PLPP2 ZNF43 RBMX2 LTV1 PCYOX1 DHODH HNRNPK RPL38 MED11 MRPS33 MYL6 USP34 CCDC137 PPID PTBP1 PSMC6 DND1 ADM VGF PRDX2 SLC25A14 SARS2 SSR1 NOSIP MT1M SEC11C CSDE1 MLST8 PLK1 CIBAR1 CAPZB WARS1 DDA1 LLPH SMARCA5 CDYL PHF5A MYO10 UQCRH BCAP29 MRPL46 SETMAR PKM SUPT20H KPNA2 NOLC1 C20orf96 THAP7 PGAM2 ALKBH3 HMGB1 SPP1 PAIP2B COL6A2 AHSA1 CUTA DNM1L UBE2C ZNF701 SH3BGRL GART ZNHIT1 S100A16 SEMA6A ZBTB35 KLHL18 RPL29 SURF6 RPL26L1 RAB15 UBE2Q2 PUM3 TK1 BRIX1 HNRNPAB SNRPN EMC10 NDUFA6 RFC5 GAR1 SNRPF DSP PRDX3 OARD1 PNO1 ADORA2B PDE6B SPDL1 FBL MRPL21 TUBE1 FANCL ATP5PB RAB34 PRIM1 TSLIG3A CAV2 PEF1 HSP90AA1 SOX2 TMED1 SYNGAP1 CNDP2 NTMT1 SIGLEC10 LDHB UBL7 TIMM13 NDUFA1 SLC25A3 RPL8 RPS18 TPRX1 BAG6 SERP1 THYN1 TAGLN2 TMEM18 CENPO RNASEH2C CFAP298 PHB1 FKBP11 PSIP1 TIMM17B RPS3 JARID2 NDUFA3 DDX47 U2AF1 RAC1 NDUFA12 LYAR FHL2 IARS2 ARID4A UBAC1 URM1 NDUFC2 KIF4A CFAP68 CBX3 HLA-DPB1 TRMT112 ATOX1 PA2G4 ALDOA CKB RPP40 PAIP2 SLC35A5 RNPS1 AP2M1 ATG14 HNRNPC PRMT1 THOC2 H3C12 SERPINH1 WBP11 ZNF813 SALL4 LAMTOR4 SNX2 CNN2 TPM3 CNPY2 IFITM2 LENG1 NAPEPLD FABP3 CYB561D2 PAF1 TERF1 TMA7 C11orf71 ING2 NAA40 BAK1 EBNA1BP2 ECT2 MRPS21 SPATS2 ANP32E MRPS22 GTF3C6 IGF2BP1 ZCCHC9 GNA12 SET ARMCX2 ID3 COMMD2 SON RPS23 B9D2 EEF1G ACYP2 TIMCC CPSF3 LRP12 RPL7L1 RECQL CYB5A GFPT2 RANGRF GNL3 DDX27 MRFAP1 NDUFB10 NDUFS4 C12orf57 ZC3H18 SNRPB2 USP4 STYXL1 ERG28 PPP2R1A GOLT1A NKTR MYCN DYNLT2B BNIP3L NDUFV1 DPPA3 TMEM208 ROMO1 NOP16 FEN1 FTH1 WBP2 NAA20 NUCKS1 ACTG1 VAMP1 NASP RALBP1 ACTR1A HHLA1 FKBP2 IFITM1 MARK3 PTPN1 ARF3 ENO1 THEM4 PRRC2C SLC38A5 COX5B TRMT13 ILF3 SUPT16H STAG1 CRIPTO EZR RUVBL1 DDX25 POLR2E TIMM22 GSTO2 ITGB1 PTMA COX7C EXOSC1 DCTPP1 RPL36AL RNASEH2A THY1 KIAA1191 MRPL36 NDUFAF2 CLINT1 IRF2 CDCA8 H2BC21 ACTN1 CTBP2 ZNF771 RPSA PPP1R2 CREB3 PDHA1 RPS13 LPXN ACYP1 NHLRC3 MARCKS POLR3G LSM12 RNASEH1 NOL7 PSMD14 MSANTD4 APOO UQCR10 PFDN2 CCDC138 CIAO1 MRPS12 DDX24 HMGN5 TRIM27 POLD2 RPL22 HJURP SMARCA4 MRPL57 SPATA33 LYRM2 STAT2 PEA15 ITGB5 SSNA1 IMP4 TMEM216 ADAR PHACTR2 SSRP1 HMGB3 FBXO36 PDCD11 EIF3J CDH3 SMARCA2 TARS1 TMEM222 ADAM10 DIAPH1 RAB33A ELOVL1 ANKRD27 CCT7 DNAJA2 HDIP1 HSF1 ERLEC1 TUBB4B AAR2 CENPI RBIS VMA22 DKC1 DNALI1 ING5 DDX20 FAM193B HYPK KIZ PPP2R2B RBFOX2 MT2A NFE2L1 TMOD2 DAZAP1 FBXL12 DAZAP2 CYSTM1 TBC1D16 PCM1 RO60 PLGRKT R3HCC1L TOX4 RBM27 FOXRED1 PPIA TSPAN10 L1TD1 PCNP TNFAIP8 COA3 MRPS18A CSRP2 RBM3 BDH2 ASNSD1 CSKMT NHP2 ZCCHC8 BEX2 ZIK1 SCAND1 POLR2B NIFK ZNF675 GSN CNBP SLC2A6 MPC1 SCD FXR1 TRMT61B CALCB COPS9 MFN1 APEX1 HILPDA CCAR1 PCSK9 TMEM9 POLE2 RPS21 PPP2R5D UQCRC1 SEC13 ALG12 PPIL4 TMED9 NKIRAS2 NME2 EDF1 KPNB1 NMT1 ATP5F1E HSPH1 MT1A PEBP1 HES6 ASTE1 MT1F HMGCS1 JPT1 DAXX CCDC59 MRPL22 CDCA5 NMRAL1 NDUFV3 MMS22L MRPL49 POLR2A VPS52 GSTT1 ARHGEF3 SERBP1 C17orf100 GTF2I TMEM53 NARF HELLS HIRIP3 UCMA MRPL51 BTF3 ZNF585A UQCRB BOD1 TOR1AIP2 IWS1 SAP30BP ZNF827 ACTA1 SHQ1 TEX14 ELP5 HSP90AB1 ETV3 IFT56 RNF114 CUEDC2 PFN1 WDR75 SLC30A7
Column: srep28995-s2.xls-TPRX2-gene
Caption: Supplementary Dataset 1

Genes (962): ZNF587B GLI2 FAM120B SF3B2 VMO1 SORT1 COPS6 PLAG1 ENO1 OPN1SW YBX1 FIGNL1 PRPS2 GABARAPL2 ABT1 HMGXB4 ZDHHC7 RTL8C UCK1 TXLNA DMKN SETBP1 HMOX1 SLC38A1 TBC1D7 FBL ERICH1 KDM3B ATP5MJ IDH3B LYPD3 CCDC80 ARF3 DHX30 USP37 XRCC1 OPA3 TIMM8B FBXO36 RAB11B ZCWPW1 SMPD1 CCNH ZNF236 CYB561A3 PATJ CRB1 IP6K2 CLC HSPA5 RPS11 PSME4 MRPL46 LYRM2 ATG13 RABL6 GEMIN8 MYL9 HIP1 ZNF91 NAGK STAG1 LRRC8A EEF1A1 CLTB NADSYN1 CUTC SCAMP5 HNRNPU ALMS1 COTL1 PFDN1 SPRY4 NOC2L NAPA KDELR1 ATP5F1D AURKB DPPA4 DNA2 MYL6B TMEM42 PLEKHG3 RUVBL2 TNFRSF12A CORO1A HMGB3 STAMBP AKT1 CDK4 SLC16A1 ZNF614 TENT5B CHAF1A GSK3A RCC2 FLNB PTPRCAP SNRPN CCDC86 THEM4 BRPF1 VGF PRKCSH BBLN MCU FBN3 SEMA6A SEPHS1 PKNOX1 RASGRP2 ALDOA ASL LZTFL1 UBE2O FIGN USP4 FGGY BAD TRAPPC5 AMPD2 CROT CENPN SPRED2 C16orf95 AP2A1 GATAD1 CPSF2 UQCRB DYNC1LI1 NUP155 GPR87 SMPDL3B ING4 APMAP RIOK1 PARPBP SLC3A2 FEZ1 PGD BUD13 HMGN3 PIAS4 REXO4 L1TD1 KATNAL2 DBP PEX14 TPD52L2 UBXN11 RPL26 MRPL37 SET VSNL1 PMM1 EIF4H NOSIP PKIB OAZ1 HESX1 RAB1B CNPPD1 CUEDC2 PDLIM5 ZRANB2 C1orf50 H1-3 TMSB4X VCAN TKT ATP6V0B PTGR1 GRAMD1A F11R PYGB PPIG COA4 TMEM18 IGFBP2 ZNF827 CKB NMRK2 CCNJL FBXL15 ESYT1 YPEL5 LAMP5 UPF3A TRAK2 WIZ ADSL TRMU SPTSSA DHX38 TMEM106B ATG4D TTF1 PRRC2C SAFB GRWD1 EZR SH3BP4 HNRNPA2B1 ZDHHC5 CNOT12 TSC22D1 GADD45A MIDN DAP EIF1 KCTD10 TP53BP1 ZNF501 EFTUD2 ATOSB POU5F1 PEDS1 MEA1 GPR160 SAT1 POM121C ELAVL2 LSM10 HYOU1 USF2 NACC1 SEZ6L2 NAA60 S100B ERICH5 PUM3 SMIM26 RNPC3 MRPL28 TPM2 NUBPL TRMT1 HMOX2 RPL13A EIF4E DNM1L SLF1 PIDD1 ARMC7 KLHDC4 RSRC1 CALB1 RBBP6 CREB3L2 ZNF682 RABGAP1L RERE PRUNE2 TRIM56 SC5D USP44 SHPRH GSTM4 APRT PSMC2 GPATCH4 TMEM186 LAGE3 RFC3 RPL31 NASP PSMB1 HIBCH SERPING1 ZNF415 RPP21 RPS18 FN3KRP POLDIP3 DERL1 ILK ZMAT4 BIN3 CC2D1A CD63 UBTF ACAA2 ZDHHC22 SLC25A1 TNRC6B PRPF38A POLR1A SNAP29 MYO15B POLR3D CA2 MCM3 NT5C3B ERAL1 ARL8A SCN9A PBX2 DNAAF10 RCC1 HDAC8 COX20 MAD2L2 FABP3 TPI1 DDX18 PPIA ANKLE1 RGN RPL11 CLPTM1L MIGA1 HNRNPC TARDBP CRIPTO MTHFD1 MUC12 MAPKBP1 XPOT PARP1 DAZAP1 ZWINT AGAP5 RBM19 CAPG ANKRD11 MLF2 AP3D1 ORMDL3 CINP BANF1 CCNL2 NIT1 ECI2 SPOUT1 RGS2 CST1 RBFA LRFN4 C12orf57 MRPL53 SELENOM GNAS UQCRH HELLS PXDN KDM2B COX7B SSH2 HARS2 H1-2 SPICE1 BRD4 TAGLN HNRNPK ZZEF1 MRPL54 KHDC4 PTOV1 SLC1A5 AP2B1 HSP90AB1 ELP4 PPP1CA DHCR7 VPS25 ADRM1 CHAC1 KANSL2 HSPBP1 SDHA ODF2 EDC4 RBM39 SLC25A26 AHCYL1 LYAR YIF1B TIMM13 POLG2 RBCK1 CALCA M6PR SNX33 COPE ADCK1 EIF4EBP1 IFT88 PPP2R5C GNPNAT1 RRBP1 PTTG1IP PBX1 OAZ2 EIF3F PSMD11 CHERP PIP5K1A SIRAL1 PPP1R12C CSKMT SRRT AP3M1 MAT2B MACF1 OTUB1 C1orf210 MPDU1 CCDC124 CSNK1E C19orf33 PSMA4 UBE2R2 AP2M1 CDC42EP2 CLSTN1 ZMYND8 TDP2 SLC2A6 CALCB AP2S1 ZNF724 DTL LUC7L3 HNRNPH1 NDUFB9 SNRNP35 TARBP2 LARP1B STIP1 DNAJC7 PISD PUF60 GARIN5A SIGMAR1 ATP6V0E1 SUMF2 VRTN MICA CTDSPL2 OTX2 AOPEP SYT1 CCDC77 RASAL2 RNF2 MARVELD1 CLU NDUFC2 ABCC5 H2AC8 PRMT1 TCF7L1 SOX2 TSEN2 GYG1 ZNF841 LAPTM4B DHFR2 RNASEH2C ATRX DVL3 LRTOMT STRN4 SRSF7 CD276 H2AJ CFAP300 ZNF681 TALDO1 STXBP2 THAP3 SCARB2 ING1 RBM25 CHLSN LAMTOR4 LTBP4 PRPF38B ABCF1 BHLHE41 RPS3 ARSK ABCF3 PIAS1 USP36 EIF5B KANK1 EIF5A RAB6A CHPF PNMA8A ARL6IP4 POLD1 MBTPS1 DDX27 THUMPD2 UBC TUBB2B SENP7 ALKBH7 SYT4 EIF6 CRADD LARP7 EBP CD9 GSS DLAT SLC35B1 CDH8 UBA1 PELP1 ZNF197 ELL2 DIPK1B LUC7L2 SLC7A5 ACLY NVL ILF3 TRAPPC2L IGF2BP1 GINS4 ZNF665 HINT1 HTATIP2 PWP1 CALD1 PGM2L1 JAM2 SVBP RPS16 GSTCD ZMYM3 CIT PLEKHM2 RLIM PPT1 TYSND1 DDX5 RPL27A FDFT1 CEP164 HK1 EPC1 GRINA FLNA TRIM28 HS6ST1 CTXN1 ATP5MF GANAB DNAJC28 TMEM245 GAPDH CLTA EXO5 MYH10 UTP3 CHTOP INPP5K DDX3Y PEG10 TIMELESS CCDC125 PRPF19 DNAJB6 PES1 HHLA1 AIFM1 TCEANC2 CKS1B TGIF1 DIMT1 TLE5 RSRP1 ZCCHC10 RFWD3 YBX3 COA7 FBLN1 RPL7L1 RPL34 CARS1 CATSPERE SMARCA4 ARPC1A ESRP1 KCNT2 PTMA ZNF296 PLIN3 RRAS HCCS POLE4 SF3A2 CSPP1 SEC22C LGALS8 RSBN1L ECE1 PSMD5 FTL HSP90AA1 SELENOK ZYX SF3B4 CRCP COL9A3 TEFM ENTR1 PRRC2A PDIA4 RNPS1 PSMC4 SSR4 SGTA ZMYND11 NT5DC2 SMARCC2 TRIM27 PCOLCE TMEM205 SCAF1 DHX8 GNAI2 MYADM AP1M2 SLC25A39 MYC NDUFS3 CLDN6 PHF20 XKR6 NME1 RPL21 MRPS12 EMP3 LY6G5B MYL6 PSMG4 SHMT2 CCDC12 MT1B FUBP1 RAB13 ACYP2 BMP4 SLC33A2 PHLDB2 KPNB1 CBX2 BSG RACK1 KLHL5 PRRC2B KHK CD58 CRABP1 PLEKHB1 NEU1 CWC27 PET100 LGI4 ABL1 SEPHS2 FBLIM1 PAWR PSMD3 STK38L NSD1 HNRNPF NELFB DDIT3 LRWD1 GAL SNRPD2 RPS4Y1 DNMT3B MAP3K20 CLPP ZNF573 RNF167 SLC25A20 TCOF1 RRP15 THY1 LRAT SACK1H PPIH CCND2 RALA IGFBP4 PPIL4 RAB38 FCF1 CA4 EIF4B PRAP1 MED29 UTF1 CPVL BRD9 COPZ1 ZNF83 MINDY2 ZNF248 NAT14 RRP1B FARSA JARID2 SHC1 MRPL9 IMPA2 CTDNEP1 PIK3R4 SPNS1 GUCA1A MAEA NPM1 HMGCR PODXL CRABP2 PTK7 CNTLN CSDE1 RAN LRRC57 AKIRIN1 METTL23 TRMT10B TNFRSF6B DCTD RAB2A NR2C2AP AFMID NIPAL1 EWSR1 GNB1 TAF9 RAB34 RASSF7 HNRNPUL1 MED31 SLC12A9 PKM ZNF644 DHX33 MGAT1 ZC3H14 H3-3B SPP1 RHOA MMS19 XRCC6 MT1A COX5B ATRAID GMNN SYVN1 YKT6 SF3B3 CXADR RPL7A BACE2 SEL1L PLOD1 E4F1 CLCN3 BRD2 NDUFS6 HSPA9 TRAP1 POLR2F LMAN2 OSTM1 GADD45GIP1 SNUPN MPI ALDH9A1 OSCP1 RNF19B RPS19 FOXH1 CFAP298 ZFP64 PDXDC1 XRN2 MAGI1 NUP214 SRGAP1 ZNF718 PIP4P1 LDLR DENND1A RPL4 BCAS4 MTCH1 RHOC METTL26 FIP1L1 CYP2S1 ARHGEF18 TECR NOP58 CNPY3 ACIN1 CDKN1C ECHS1 LIMA1 CDK2AP1 TNPO2 PHLDA1 RPA2 WFDC2 DNPH1 DDIAS UBXN8 ANAPC15 SPTAN1 PNO1 SLC7A1 EIF4A3 S100A16 ATP1A1 PA2G4 HSPA4 LAMP2 TEX10 GPT2 CEP89 DYNC2H1 RPP38 ALKBH5 CRYZL1 ATP5PD MTFMT SART3 PALLD GTF2I OLFML3 HSPA8 IFNLR1 TRA2A AATF ID3 AZI2 SCD RAD52 SRSF11 AIMP1 COMMD5 NES WIPF1 MGST2 RPL18A MTX1 CCDC28A FAAP20 TUBA1B UXS1 SQLE NHP2 CRYZ CDHR3 APOBEC3C WBP1 ADM TFDP1 DPH2 CTNNA3 LDHB MVD DLD STK33 KRT18 KATNA1 DNMT3A ACTL6A LRRC40 GRPEL1 WDR18 PRAF2 PSMB6 STRADA SERGEF GMPR2 PDPN ATXN7L3 RPL10 MLLT3 KLHL12 P4HB RPL24 PDLIM2 H3C10 PPP1R14B SLC38A5 PLEKHH2 CNTRL FTSJ3 GNB2 HSP90B1 ELOF1 RPL13 RECQL5 PPFIA1 MCUB PSMC3 TUSC2 B9D2 RBM23 TECPR2 S100A11 CAPZB UMPS NIBAN1 AARS2 IPO5 KRT8 VPS4B DPPA3 NOLC1 AP5Z1 GRID2 CIMAP3 RABGEF1 KCNE5 TIMM44 TCAF1 RTN4IP1 TES PHGDH HAUS5 VIM PNISR MAP3K7 ZDHHC12 ABRACL HAX1 COPS7B PI4K2A AFF1 MAP7D3 SAMD4B UFSP2 RPP30 SLC2A1 ID1 GPS1 SLX4IP PSMB5 ANAPC4 PSMF1 TBC1D19 RPS27A DDX21 USP14 COA1 HDAC4 FOXM1 IMPA1
Column: srep28995-s2.xls-OTX2-gene
Caption: Supplementary Dataset 1

Paper: PMC4944136 (part 2 of 3)
